Paper: PMC11916977
Source: Rummagene, which extracts columns of genes from supplementary tables. Genes are given as human symbols even where the study used another organism, and not in the table's order.

Column: 12935_2025_Article_3743.nxml-Table_1-Immune_Evasion-related_gene
Genes (18): ATXN7L3, CAD, COX6C, EIF3H, GPAA1, HDGFL2, HLA-A, NPLOC4, PI4KB, PIGT, PIGU, RBCK1, TAP1, TFRC, TRAF2, UFC1, UXS1, ZC3H3

Column: 12935_2025_3743_MOESM1_ESM.xlsx-Sheet1-Supplementary_Table_1_The_list_of_the_182_IEGs
Genes (179): ACAD9, ACTB, ADAR, AGO2, AHSA1, ANAPC15, ARF6, ATG10, ATG101, ATG12, ATG14, ATG3, ATG5, ATG7, ATG9A, ATP13A1, ATXN7L3, B2M, BCL2L1, BECN1, BOLA3, BRAT1, BRPF1, CAD, CALR, CEP55, CFLAR, CHIC2, CHMP5, COX6C, CREBBP, CUL3, DCP1A, DET1, DICER1, DNAJC13, DNTTIP1, DOT1L, DPH5, EIF3H, EMC2, EMC3, EMC4, EMC6, EMC8, ERAP1, ERP44, F8A1, FADD, FAS, FITM2, FNTB, GALE, GLS, GPAA1, HCFC2, HDAC1, HDGFL2, HEMK2, HEXIM1, HIRA, HLA-A, HSPA13, IFNAR1, IFNAR2, IFNGR1, IFNGR2, IKBKB, IKBKG, INO80, IPPK, IRF1, IRF9, IST1, JAGN1, JAK1, JAK2, JMJD6, KAT6A, KLF16, KMT2A, LIPT2, MAP3K7, MAPK1, MED16, MED23, MED24, MEN1, MGAT1, MOGS, MTA2, NCBP1, NDUFA13, NDUFAF6, NPLOC4, NUP188, NXT1, OTUD5, OTULIN, PCBP2, PCED1B, PDCD6IP, PDIA3, PDSS2, PI4KB, PIGK, PIGQ, PIGS, PIGT, PIGU, PKN2, PPP1CA, PPP1R8, PPP2R2A, PPP2R3C, PRKCSH, PSMB8, PSMB9, PSMG1, PTAR1, PTPN2, RB1CC1, RBCK1, RBM15, RCE1, RGP1, RIC1, RNF31, S100PBP, SARNP, SCAF4, SETD1A, SETDB1, SLC25A32, SMG7, SOCS1, SPCS1, SRRT, SRSF7, STAT1, STAT2, STOML2, SUSD6, TAB1, TAB2, TAP1, TAP2, TAPBP, TBK1, TFRC, TGFBR2, TMEM127, TMEM208, TNFAIP3, TNFRSF1A, TNFRSF1B, TRADD, TRAF2, TRPM7, UBE2G2, UBE2N, UBR5, UFC1, UFL1, USP7, UXS1, VDAC2, VPS13A, VPS16, VPS29, VPS35, VPS4B, WDR7, WDR83, WIPI2, WWP2, YAP1, ZC3H3, ZCCHC14
